Source: Rummagene, which extracts columns of genes from supplementary tables. Genes are given as human symbols even where the study used another organism, and not in the table's order.

Genes (5): SPP1, BGLAP, IL1RN, IL4, GAPDH
Column: mmc1.docx-0-Gene

Paper: PMC11664418
